Gene lists read by software from the paper's tables and supplementary files (Rummagene). Names were converted to human gene symbols, whatever the organism studied; row order is not kept.

Genes (7): ACAT1, PRKAB2, PLA1A, PLA2G4A, GBA1, HSD17B4, GPAT2
Column: Table_2.xlsx-Sheet1-CRAT
Caption: database, and 22 LMRG sets from the REACTOME database after removing overlapping genes ( **Table S2**)  Click here for additional data file

Genes (7): ALOX5AP, PLD1, GNPAT, LCAT, SLCO1B1, ARSJ, AWAT2
Column: Table_2.xlsx-Sheet1-ETFDH
Caption: database, and 22 LMRG sets from the REACTOME database after removing overlapping genes ( **Table S2**)  Click here for additional data file

Genes (7): MIGA2, ENPP7, CRLS1, ACACB, PLA2G2D, MORC2, CGA
Column: Table_2.xlsx-Sheet1-CD36
Caption: database, and 22 LMRG sets from the REACTOME database after removing overlapping genes ( **Table S2**)  Click here for additional data file

Genes (7): GPD1L, ARSI, HSD17B4, ACER3, PIK3R3, GPD2, CYP27A1
Column: Table_2.xlsx-Sheet1-ECI2
Caption: database, and 22 LMRG sets from the REACTOME database after removing overlapping genes ( **Table S2**)  Click here for additional data file

Genes (6): BAAT, PRKD1, PLA2R1, RAB14, CYP2J2, PIK3C3
Column: Table_2.xlsx-Sheet1-SDHD
Caption: database, and 22 LMRG sets from the REACTOME database after removing overlapping genes ( **Table S2**)  Click here for additional data file

Genes (6): ASAH2, GPAM, FADS2, LPCAT1, TGS1, SYNJ2
Column: Table_2.xlsx-Sheet1-ACSL5
Caption: database, and 22 LMRG sets from the REACTOME database after removing overlapping genes ( **Table S2**)  Click here for additional data file

Genes (6): OSBPL6, FDX1, AGPAT5, HADHB, PLBD1, SPTSSB
Column: Table_2.xlsx-Sheet1-HSDL2
Caption: database, and 22 LMRG sets from the REACTOME database after removing overlapping genes ( **Table S2**)  Click here for additional data file

Genes (6): GM2A, PIK3CA, LIPE, PTDSS1, CYP19A1, CYP1B1
Column: Table_2.xlsx-Sheet1-HMGCS1
Caption: database, and 22 LMRG sets from the REACTOME database after removing overlapping genes ( **Table S2**)  Click here for additional data file

Genes (6): CYP2C9, ABHD3, OCRL, CH25H, FDFT1, PSAP
Column: Table_2.xlsx-Sheet1-SDHC
Caption: database, and 22 LMRG sets from the REACTOME database after removing overlapping genes ( **Table S2**)  Click here for additional data file

Genes (6): CYP2C8, LRP2, SEC24B, SGMS1, GPAT4, LPGAT1
Column: Table_2.xlsx-Sheet1-CD1D
Caption: database, and 22 LMRG sets from the REACTOME database after removing overlapping genes ( **Table S2**)  Click here for additional data file

Genes (6): SLC27A2, AACS, PLA2G12A, HADH, PLA2G2F, NEU4
Column: Table_2.xlsx-Sheet1-GCDH
Caption: database, and 22 LMRG sets from the REACTOME database after removing overlapping genes ( **Table S2**)  Click here for additional data file

Genes (6): PLA2G4D, NEU1, PTGR2, SMARCD3, MBOAT7, NCOA2
Column: Table_2.xlsx-Sheet1-GPD2
Caption: database, and 22 LMRG sets from the REACTOME database after removing overlapping genes ( **Table S2**)  Click here for additional data file

Genes (6): SLC27A2, GPCPD1, AGPAT3, OXCT1, CYP11A1, ARSH
Column: Table_2.xlsx-Sheet1-ALDH3A1
Caption: database, and 22 LMRG sets from the REACTOME database after removing overlapping genes ( **Table S2**)  Click here for additional data file

Genes (6): PCYT1A, PLAAT1, MBTPS1, HEXA, SLC27A5, CYP1A1
Column: Table_2.xlsx-Sheet1-SLC22A5
Caption: database, and 22 LMRG sets from the REACTOME database after removing overlapping genes ( **Table S2**)  Click here for additional data file

Genes (6): STARD7, PLA2G5, CYP1A2, OSBPL1A, CERS1, ACP6
Column: Table_2.xlsx-Sheet1-PDHB
Caption: database, and 22 LMRG sets from the REACTOME database after removing overlapping genes ( **Table S2**)  Click here for additional data file

Genes (5): SLCO1A2, PLD2, ALPI, CPTP, CARM1
Column: Table_2.xlsx-Sheet1-TDO2
Caption: database, and 22 LMRG sets from the REACTOME database after removing overlapping genes ( **Table S2**)  Click here for additional data file

Genes (5): CDS1, NCOA1, SLC44A2, LBR, DPEP3
Column: Table_2.xlsx-Sheet1-FASN
Caption: database, and 22 LMRG sets from the REACTOME database after removing overlapping genes ( **Table S2**)  Click here for additional data file

Genes (5): HADHA, PCTP, PNPLA7, PLB1, GC
Column: Table_2.xlsx-Sheet1-NBN
Caption: database, and 22 LMRG sets from the REACTOME database after removing overlapping genes ( **Table S2**)  Click here for additional data file

Genes (5): SRD5A1, LIPH, INPP5K, CYP4B1, AKR1B1
Column: Table_2.xlsx-Sheet1-PSME1
Caption: database, and 22 LMRG sets from the REACTOME database after removing overlapping genes ( **Table S2**)  Click here for additional data file

Genes (5): LPIN3, CPNE3, SLC27A3, CYP39A1, ETNPPL
Column: Table_2.xlsx-Sheet1-PPARA
Caption: database, and 22 LMRG sets from the REACTOME database after removing overlapping genes ( **Table S2**)  Click here for additional data file

Genes (5): TPTE2, DDHD2, PLD4, EBP, SCD5
Column: Table_2.xlsx-Sheet1-NCAPH2
Caption: database, and 22 LMRG sets from the REACTOME database after removing overlapping genes ( **Table S2**)  Click here for additional data file

Genes (5): GPD1, CBR4, HSD17B2, NSDHL, PEMT
Column: Table_2.xlsx-Sheet1-BPHL
Caption: database, and 22 LMRG sets from the REACTOME database after removing overlapping genes ( **Table S2**)  Click here for additional data file

Genes (5): MMUT, PIK3C2B, STAR, ACOX3, PLAAT5
Column: Table_2.xlsx-Sheet1-ODC1
Caption: database, and 22 LMRG sets from the REACTOME database after removing overlapping genes ( **Table S2**)  Click here for additional data file

Genes (5): MFSD2A, IDI2, MTMR2, PTGES2, PLAAT4
Column: Table_2.xlsx-Sheet1-CA6
Caption: database, and 22 LMRG sets from the REACTOME database after removing overlapping genes ( **Table S2**)  Click here for additional data file

Genes (5): PLAAT2, PTGES, PLA2G4F, HSD17B14, CYP17A1
Column: Table_2.xlsx-Sheet1-DLD
Caption: database, and 22 LMRG sets from the REACTOME database after removing overlapping genes ( **Table S2**)  Click here for additional data file

Genes (5): PGS1, CEPT1, PLA2G1B, TM7SF2, FADS1
Column: Table_2.xlsx-Sheet1-EPHX1
Caption: database, and 22 LMRG sets from the REACTOME database after removing overlapping genes ( **Table S2**)  Click here for additional data file

Genes (5): MBOAT1, ARF3, LPCAT2, THRSP, SEC24D
Column: Table_2.xlsx-Sheet1-DLST
Caption: database, and 22 LMRG sets from the REACTOME database after removing overlapping genes ( **Table S2**)  Click here for additional data file

Genes (5): MMAA, CRLS1, LPIN1, LCLAT1, AKR1C2
Column: Table_2.xlsx-Sheet1-FMO1
Caption: database, and 22 LMRG sets from the REACTOME database after removing overlapping genes ( **Table S2**)  Click here for additional data file

Genes (5): SPTLC1, PHOSPHO1, SAR1B, ACSL1, PNPLA8
Column: Table_2.xlsx-Sheet1-AOC3
Caption: database, and 22 LMRG sets from the REACTOME database after removing overlapping genes ( **Table S2**)  Click here for additional data file

Genes (5): CERS4, SLC44A5, OLAH, GGPS1, PTDSS2
Column: Table_2.xlsx-Sheet1-UROD
Caption: database, and 22 LMRG sets from the REACTOME database after removing overlapping genes ( **Table S2**)  Click here for additional data file

Genes (5): ACOXL, LSS, PITPNM2, LPCAT4, SELENOI
Column: Table_2.xlsx-Sheet1-CPT1A
Caption: database, and 22 LMRG sets from the REACTOME database after removing overlapping genes ( **Table S2**)  Click here for additional data file

Genes (5): PLAAT3, OSBPL8, HADHB, FDPS, CYP2U1
Column: Table_2.xlsx-Sheet1-KMT5A
Caption: database, and 22 LMRG sets from the REACTOME database after removing overlapping genes ( **Table S2**)  Click here for additional data file

Genes (5): PNPLA2, DBI, GPAT3, PITPNM3, CYP11B1
Column: Table_2.xlsx-Sheet1-UBE2L6
Caption: database, and 22 LMRG sets from the REACTOME database after removing overlapping genes ( **Table S2**)  Click here for additional data file

Genes (5): PIK3C2G, FDXR, PTGS1, CPNE7, CPT2
Column: Table_2.xlsx-Sheet1-MIF
Caption: database, and 22 LMRG sets from the REACTOME database after removing overlapping genes ( **Table S2**)  Click here for additional data file

Genes (5): PRXL2B, PMVK, ETNK1, CRAT, PLD6
Column: Table_2.xlsx-Sheet1-SUCLG2
Caption: database, and 22 LMRG sets from the REACTOME database after removing overlapping genes ( **Table S2**)  Click here for additional data file

Genes (5): TMEM86B, MTMR6, ACOT7, ALB, CBR1
Column: Table_2.xlsx-Sheet1-CPOX
Caption: database, and 22 LMRG sets from the REACTOME database after removing overlapping genes ( **Table S2**)  Click here for additional data file

Genes (5): THEM4, SCD, MIGA1, STARD4, PCTP
Column: Table_2.xlsx-Sheet1-SMS
Caption: database, and 22 LMRG sets from the REACTOME database after removing overlapping genes ( **Table S2**)  Click here for additional data file

Genes (5): PITPNB, HSD3B7, MVD, ACOX1, PIK3R5
Column: Table_2.xlsx-Sheet1-CBR3
Caption: database, and 22 LMRG sets from the REACTOME database after removing overlapping genes ( **Table S2**)  Click here for additional data file

Genes (5): ALOX15, DGAT2L6, SLC44A3, TECR, CYP7A1
Column: Table_2.xlsx-Sheet1-NTHL1
Caption: database, and 22 LMRG sets from the REACTOME database after removing overlapping genes ( **Table S2**)  Click here for additional data file

Genes (5): ACOX2, MED15, CYP4A22, PLA2G6, PI4KB
Column: Table_2.xlsx-Sheet1-CIDEA
Caption: database, and 22 LMRG sets from the REACTOME database after removing overlapping genes ( **Table S2**)  Click here for additional data file

Genes (5): PIP5K1A, FASN, ACOT11, GGT5, DGAT1
Column: Table_2.xlsx-Sheet1-IDI1
Caption: database, and 22 LMRG sets from the REACTOME database after removing overlapping genes ( **Table S2**)  Click here for additional data file

Genes (5): PRKAA2, ARF1, GGT1, PCYT2, FABP6
Column: Table_2.xlsx-Sheet1-AADAT
Caption: database, and 22 LMRG sets from the REACTOME database after removing overlapping genes ( **Table S2**)  Click here for additional data file

Genes (5): MAPKAPK2, SLC25A1, ELOVL6, GPAT2, MBOAT2
Column: Table_2.xlsx-Sheet1-REEP6
Caption: database, and 22 LMRG sets from the REACTOME database after removing overlapping genes ( **Table S2**)  Click here for additional data file

Genes (5): PLA2G3, STARD5, ETNK2, PLA2G4E, HPGDS
Column: Table_2.xlsx-Sheet1-HSPH1
Caption: database, and 22 LMRG sets from the REACTOME database after removing overlapping genes ( **Table S2**)  Click here for additional data file

Genes (5): CYP2D6, PLA2G2A, HPGD, PLEKHA6, CYP7B1
Column: Table_2.xlsx-Sheet1-APEX1
Caption: database, and 22 LMRG sets from the REACTOME database after removing overlapping genes ( **Table S2**)  Click here for additional data file

Genes (5): PLA2G2E, DHCR7, SBF1, ELOVL7, RAB5A
Column: Table_2.xlsx-Sheet1-NSDHL
Caption: database, and 22 LMRG sets from the REACTOME database after removing overlapping genes ( **Table S2**)  Click here for additional data file

Genes (5): OSBPL10, ACSL6, LIPI, CHKB, ARV1
Column: Table_2.xlsx-Sheet1-ADIPOR2
Caption: database, and 22 LMRG sets from the REACTOME database after removing overlapping genes ( **Table S2**)  Click here for additional data file

Genes (5): PLA1A, MCAT, AGPAT1, MID1IP1, STARD6
Column: Table_2.xlsx-Sheet1-ACSL4
Caption: database, and 22 LMRG sets from the REACTOME database after removing overlapping genes ( **Table S2**)  Click here for additional data file

Genes (5): FAAH2, ARSA, PIK3R1, SLC44A4, HSD11B2
Column: Table_2.xlsx-Sheet1-ACSS1
Caption: database, and 22 LMRG sets from the REACTOME database after removing overlapping genes ( **Table S2**)  Click here for additional data file

Genes (5): TSPO, CSNK2B, SEC24C, CYP2C19, TNFAIP8
Column: Table_2.xlsx-Sheet1-ENO3
Caption: database, and 22 LMRG sets from the REACTOME database after removing overlapping genes ( **Table S2**)  Click here for additional data file

Genes (5): CHD9, AWAT2, CPNE1, MTMR3, HACD1
Column: Table_2.xlsx-Sheet1-IDH3G
Caption: database, and 22 LMRG sets from the REACTOME database after removing overlapping genes ( **Table S2**)  Click here for additional data file

Genes (5): ACSF2, STARD10, PNPLA5, TBL1XR1, MIGA2
Column: Table_2.xlsx-Sheet1-LGALS1
Caption: database, and 22 LMRG sets from the REACTOME database after removing overlapping genes ( **Table S2**)  Click here for additional data file

Genes (5): DPEP2, CYP11B2, PNPLA3, PISD, INPP5E
Column: Table_2.xlsx-Sheet1-METAP1
Caption: database, and 22 LMRG sets from the REACTOME database after removing overlapping genes ( **Table S2**)  Click here for additional data file

Genes (5): CYP8B1, SLC25A17, ACAA2, MTMR12, PLA2G4B
Column: Table_2.xlsx-Sheet1-ALDOA
Caption: database, and 22 LMRG sets from the REACTOME database after removing overlapping genes ( **Table S2**)  Click here for additional data file

Genes (49): FAM120B, CA6, OSBPL10, CYP27A1, CCNC, CLOCK, NFKBIE, SLC27A6, CERS3, PLD4, SLCO1A2, PTGES3, S1PR5, SYNJ2, OCRL, FABP7, INPP5F, APOA5, PLPPR1, HPGD, APOA1, PLEKHA4, CBR3, CYP2D6, PLEKHA3, CHUK, NFKBIA, CHKB, CPT1A, HIBCH, MBTPS2, ALOX15, FUT6, MED23, RAB5A, PRKCQ, HSP90AA1, AHRR, MMUT, PLA2G2D, PLA2G12A, STARD3NL, PRKAB2, ALDH3A1, S1PR4, ADH6, ACBD5, PIK3CD, CYP24A1
Column: Table_5.pdf-0-FIG4
Caption: log-rank p value < 0.05 and HR > 1 were selected after filtering ( **Table S5**)  Click here for additional data file

Genes (29): IFIT1, RSAD2, OAS3, ITGB2, IFI27, CD163, OAS1, TYROBP, IFIT3, MS4A6A, NCF2, IFI30, CCR1, C1QA, AIF1, LST1, IFI44L, OAS2, MX1, CD86, FCER1G, TFEC, RNASE6, MNDA, LAIR1, C1QB, LAPTM5, DOCK2, MS4A4A
Column: Table_8.pdf-0-SAMSN1
Caption: six clusters were defined as metagenes (STAT1, MHC-I, MHC-II, LCK, interferon, and HCK) ( **Table S8**)  Click here for additional data file

Genes (56): PLPPR1, SERINC1, INSIG2, BLVRA, NR1H3, CYP2D6, HSP90AA1, CERS3, CPNE3, ADH6, GPX4, ST3GAL1, ALDH3A1, LIPG, PCYT2, S1PR4, MTM1, NFKBIE, CYP27A1, HACD3, MBTPS2, CYP4F12, PRKAB2, PTGES3, CYP4B1, HACD1, FAM120B, PLA2G2D, ALOX15, CYP24A1, CA6, OSBPL10, SOAT2, NCOA2, POMC, GSTZ1, SYNJ2, ACAA1, CBR1, THEM5, CLOCK, OCRL, NFKBIA, SLCO1A2, BCHE, CPT1A, CCNC, GPX1, CHKB, CDK19, STAR, SPHK1, CBR3, ACBD5, LIPH, CEL
Column: Table_4.pdf-0-FABP7
Caption: analysis, 130 LMRGs were found to be significantly associated with OS (p < 0.05, **Table S4**)  Click here for additional data file

Genes (57): SOCS3, GRHPR, SLC10A1, CYP7B1, MOGAT2, FUT6, ELOVL6, CHUK, HPGD, LPAR3, HSD17B6, MTMR9, PRXL2B, AHRR, AGPAT5, FITM1, ALOX15B, FDX2, PLEKHA3, ALDH2, ACAD11, B3GNT2, B3GNT3, MAPK9, TRADD, NFKBIB, PLA2G12A, UGT2B4, APOA5, CYP4F11, FIG4, PTGES, APOD, DGKZ, SMARCD3, CYP1B1, FUT7, DGKE, B3GALT1, B3GALT4, MED23, HIBCH, MMUT, CPTP, PLA2G2A, INPP5F, PLD4, SYNJ1, TBL1X, PRKCQ, PIK3CD, G0S2, LTC4S, ENPP6, CERS6, TSPO, ACADVL
Column: Table_4.pdf-1-SEC24A
Caption: analysis, 130 LMRGs were found to be significantly associated with OS (p < 0.05, **Table S4**)  Click here for additional data file

Genes (57): STARD3NL, MVD, GLUL, CYP3A43, AGPAT1, PCYT1A, FABP5, GPS2, OXCT1, MED14, LPAR2, MED13, TXNRD1, S1PR5, MMP1, OLAH, SAR1B, SLC27A6, VAPB, HCCS, PIK3C2G, APOA1, HSD11B1, ACSM3, NBN, AGMO, GGT5, PTGS2, PIP4K2C, SUCLA2, CIDEC, PLEKHA4, UROD, PPT1, PPARG, CYP11B1, PTPN13, GSTM4, GPX6, SEC24C, ACOT9, ERP29, SLC44A3, S1PR2, SLC44A1, RAB5A, RAB14, FUT2, SAMD8, MTMR1, ELOVL2, ACER2, STK11, A4GALT, MTMR12, SDHC, LCLAT1
Column: Table_4.pdf-2-PTPRG
Caption: analysis, 130 LMRGs were found to be significantly associated with OS (p < 0.05, **Table S4**)  Click here for additional data file

Genes (57): ACSL5, MED17, PIK3C2A, NCOA3, ACSS3, HSDL2, UGT1A8, ACADL, CIDEA, PNPLA3, PIK3CB, FITM2, RDH16, STARD10, PRKD2, PMVK, SULT1E1, FABP4, CDS1, GDPD5, MBOAT7, PIK3CA, ACOT1, HSD3B7, GAD2, ECI1, ADH7, PRKAG1, PIK3R4, UGT1A6, BCKDHB, ETNPPL, ACOXL, HSPH1, PDPK1, GLA, CSNK2A1, CPNE6, CHD9, AUH, ADH1C, PSME1, FASN, PLA2G4B, PIKFYVE, SLC33A1, CYP4F22, OSBPL6, LYPLA1, PNPLA2, IL4I1, SUMF1, CD1D, GPX5, TGS1, TNFRSF1B, MIGA2
Column: Table_4.pdf-3-SPTLC1
Caption: analysis, 130 LMRGs were found to be significantly associated with OS (p < 0.05, **Table S4**)  Click here for additional data file

Genes (57): CBR4, RORA, SGMS2, GPX7, NCOA6, TPTE2, JAK2, DPEP3, AKR1D1, SQLE, HACD2, TNFRSF1A, TSPOAP1, ACBD7, ANGPTL4, TIPE1, ACLY, SIN3B, MTMR2, HSD17B4, SEC24B, BAAT, DBI, CYP3A7, DGKA, GDPD1, GPAT2, LCAT, SGPP1, ACSF2, OXCT2, DPEP1, HSD17B3, NCOR1, PISD, PHYH, NUDT19, IRS2, FAAH2, ACHE, ACSL6, GDE1, GGPS1, PLA2G4F, UGT2B10, ACSL1, HADHB, CPNE7, ESRRA, NCAPH2, CYP4F2, SEC24D, CSNK1G2, LHB, FDXR, CYP2C9, MAOA
Column: Table_4.pdf-5-NFYA
Caption: analysis, 130 LMRGs were found to be significantly associated with OS (p < 0.05, **Table S4**)  Click here for additional data file

Genes (57): GDPD3, GAL3ST1, UGT1A1, PLPPR3, PLEKHA6, S1PR1, MTMR8, DGKB, SRD5A2, PCK1, MAPK10, CPT1B, ARF3, PIK3C2B, LPCAT1, GPAM, GLB1, SMS, RAP1GDS1, LYPLA2, KPNB1, DECR2, SBF2, HACD4, AGPAT3, PIP5K1B, MTF1, AWAT2, AKR1C1, PLA2G1B, OSBP, UGT8, IDI2, PPARGC1A, ACER3, GPCPD1, INPP4A, ETFDH, CYP2A13, DECR1, CYP2C18, ACOX2, OSBPL2, DHRS7B, DHCR24, FDPS, PCCA, MTMR10, SP1, SELENOI, LRP2, PLIN1, NDUFAB1, B4GALT6, APOA2, PLA2G2C, PLPP2
Column: Table_4.pdf-6-GPD1
Caption: analysis, 130 LMRGs were found to be significantly associated with OS (p < 0.05, **Table S4**)  Click here for additional data file

Genes (57): PECR, SORBS1, COMT, PLPPR5, ACOX1, BMX, DDHD1, PTGR1, PTEN, ASAH2, EP300, B4GALT1, MVK, CYP21A2, INPP5D, CERS4, ARSI, LSS, PRKAG3, SC5D, SBF1, GLYCTK, SLC25A17, PLIN3, PON1, MOGAT3, LEPR, UGT2A1, CPOX, PTPMT1, ACER1, HMGCR, APEX1, SUCLG2, ST8SIA1, NAGA, MIGA1, CYP4F8, CHPT1, PLPPR4, TMEM86B, GBA2, ME1, SMPD1, MED26, RXRG, MCAT, HAO2, PRKD1, SLC2A1, ACSL4, DEGS2, GBGT1, METAP1, TRAF2, LPAR1, SLC25A1
Column: Table_4.pdf-7-AWAT1
Caption: analysis, 130 LMRGs were found to be significantly associated with OS (p < 0.05, **Table S4**)  Click here for additional data file

Genes (57): HMGCS1, LBR, ABCD1, SREBF1, TDO2, PLA2G3, TECR, AKT2, CEPT1, CYP3A4, SREBF2, PI4K2A, RUFY1, SLC44A5, ACOT13, ADPRM, SDHA, ALPI, ALDH7A1, FUT5, CYP2U1, MCEE, B3GALT5, RAB4A, ARV1, AGPAT2, LIPF, AKT1, PIP5K1A, ARSB, LIPE, AGT, PLA2G2F, B3GALT2, ORMDL3, MTMR6, SPTLC2, PLAAT2, SACM1L, ACP6, INMT, ALAS1, GCNT2, SCD5, SPTSSA, SULT2B1, PON3, MOGAT1, FDFT1, PIK3R2, HSD3B1, PCCB, HSD3B2, VAPA, SPTLC3, BMAL1, HSD17B14
Column: Table_4.pdf-9-NCOR2
Caption: analysis, 130 LMRGs were found to be significantly associated with OS (p < 0.05, **Table S4**)  Click here for additional data file

Genes (57): CA4, GBA1, PPARGC1B, CYP2F1, FHL2, LCN15, LTA4H, HEXA, MDH1, CYP3A5, AKR1A1, HADH, MTMR4, FUT3, HEXB, TRIB3, ALB, NFYB, UGDH, TP53INP2, ANKRD1, GK2, GRHL1, INPP5K, DGAT2, UROS, PNPLA7, LIPA, S100A10, TNF, PTGR2, YWHAH, AMACR, LGALS1, GGT1, CTSA, PIK3R6, MED21, NTHL1, ACADM, PITPNM3, PLBD1, ARSJ, FABP1, RELA, SCD, MID1IP1, SIN3A, PPP1CC, ACSBG1, ARF1, ORMDL1, CYP39A1, ARSK, CROT, PLTP, PLA2G6
Column: Table_4.pdf-10-CREBBP
Caption: analysis, 130 LMRGs were found to be significantly associated with OS (p < 0.05, **Table S4**)  Click here for additional data file

Genes (57): BMPR1B, ACBD4, RETSAT, IDH3G, AGPAT4, RXRB, ESYT2, PNPLA8, DDHD2, ARSA, CSNK2B, INPP5E, PLA2G4D, PRKAG2, GABARAPL1, PTDSS2, BDH1, CAV1, NRF1, FABP9, ALOX12B, TNFRSF21, ARSD, ACOT11, ADH1A, PIP4K2A, SLC10A2, LPAR5, ACOX3, SLC27A1, NEU1, ENO3, CERK, SRD5A3, MED31, TM7SF2, CH25H, GPAT4, MGLL, PGS1, HSD17B7, DGKH, ORMDL2, CARM1, GALC, NR1H2, PLD3, REEP6, MIF, PLEKHA8, ILK, HSD17B1, GPX3, PEMT, NPAS2, PSAP, CDS2
Column: Table_4.pdf-11-NEU2
Caption: analysis, 130 LMRGs were found to be significantly associated with OS (p < 0.05, **Table S4**)  Click here for additional data file

Genes (57): PCBD1, ABHD4, ETNK2, OSBPL1A, ALOX5AP, ECHS1, CUBN, GGT7, UGT2B11, ELOVL1, IKBKG, ST3GAL6, NEU4, HADHA, ACOT4, HSD17B13, PLEKHA2, SCP2, SMPD4, ALOX12, BDH2, ALOXE3, PPT2, ABCB4, UGT1A9, ELOVL5, LIPI, HSD11B2, HILPDA, PITPNB, SLC44A4, HSD17B12, SLC27A3, CHAT, AACS, GGT6, HPGDS, UGT2B7, ALDOA, LGMN, CPT1C, SLC25A20, RGL1, ACOT8, MLYCD, PLIN2, LPIN2, HMGCLL1, ACAT2, NCOA1, ELOVL7, ARSH, PHOSPHO1, SGPP2, PRKACA, PPARD, AGK
Column: Table_4.pdf-14-SPTSSB
Caption: analysis, 130 LMRGs were found to be significantly associated with OS (p < 0.05, **Table S4**)  Click here for additional data file

Genes (57): KDSR, SMPD2, RDH11, TIPE3, PIK3R5, DEGS1, GM2A, MED6, PIK3R3, MED8, UGT2B15, MBOAT1, ALDH3A2, MED25, DGKG, FAR2, OSBPL5, ST3GAL3, CYP11B2, DGAT2L6, SOAT1, GPAT3, CYP2C8, PRKAB1, HSD17B11, PLD6, NFKB1, SLC27A4, FABP3, CRAT, PNLIPRP1, UGT2B17, ACACB, CERS5, ACOT7, PI4KB, VAC14, B4GAT1, UGT1A4, PCYT1B, SLC27A5, CYP51A1, HELZ2, SGMS1, DGKI, EPHX1, DGKD, ENPP7, MFSD2A, PCTP, CYP2R1, CD36, CYP7A1, NFYC, SUMO2, SGPL1, CYP17A1
Column: Table_4.pdf-16-AGPS
Caption: analysis, 130 LMRGs were found to be significantly associated with OS (p < 0.05, **Table S4**)  Click here for additional data file

Genes (33): MDH2, MTMR14, MED27, PLA2R1, CSNK2A2, PON2, ELOVL3, MED30, CYP1A1, SRD5A1, PRKD3, MED10, ACADSB, MED22, FA2H, B3GNT4, MAPK8, SPHK2, PLPP3, UGT1A7, GK, FADS2, B4GALNT1, SMPD3, PIK3CG, ACSS1, ACSM6, OSTC, BPHL, PLD1, INPPL1, PLAAT1, ARSG
Column: Table_4.pdf-17-PRKACG
Caption: analysis, 130 LMRGs were found to be significantly associated with OS (p < 0.05, **Table S4**)  Click here for additional data file

Genes (56): POMC, SLC9A2, SCN1A, TRIM67, CIMIP5, TACR3, SLC5A7, LEMD1, RNF186, CLDN18, ETV3L, AFP, SLC4A10, AOX1, BLACAT1, C4BPA, FGFBP2, BGLAP, UGT2B4, WNT6, VWA5B1, FDCSP, PCARE, EPHA6, SYT14, CDH18, CXCL1, WDR17, ART3, LMOD3, KLHL41, EN1, FRAS1, PEX5L, TSPYL6, STXBP5L, CNGA3, NEB, NDST4, CXCL5, FGF12, ALKAL2, CLSTN2, USP37, KCNH7, RTP5, FRG2C, ASPRV1, BCL11A, H2AC20, FGFBP1, IL19, CD52, PADI3, ROPN1, CADPS
Column: Table_7.pdf-0-LORICRIN
Caption: and identified 133 upregulated genes and 92 downregulated genes in the high-risk group ( **Table S7**)  Click here for additional data file

Genes (57): TRPA1, COL9A1, FABP7, SCIN, TAF1L, LY6D, PCDHAC2, CHRNA6, GMCL2, MEI4, RAB11FIP1, DLX5, PNMA3, SLC30A8, NEXMIF, GABRQ, PEBP4, PXDNL, POF1B, CNGB3, GABRA3, CSMD3, GATA4, C6orf15, DEFB1, GRIA3, GJB7, APOBEC2, POU4F3, TTPA, CRISP3, ZNF804B, KIAA0319, NPC1L1, CCNE2, CLEC2L, RTL9, CRISPLD1, GDPD2, CRISP1, SCX, HRCT1, LTB, ASB15, PI15, IYD, OBP2B, KCNK9, RIMS2, WWP1, ORM2, FAM135B, PSORS1C2, HS3ST5, PCDH19, CNGA2, VSTM2A
Column: Table_7.pdf-1-GDNF
Caption: and identified 133 upregulated genes and 92 downregulated genes in the high-risk group ( **Table S7**)  Click here for additional data file

Genes (57): FAM234B, IZUMO1R, TUNAR, LGI1, CHRM4, HS6ST3, MYLK3, TGM5, SLC28A2, ACSM6, RAB39A, SAA2-SAA4, RPH3A, KCNK7, SCGB2A1, ZDHHC22, ASCL1, KRT5, WDR72, FAM181B, MYBPC3, OTOGL, KRT6B, SYCE1L, LRRC9, EML5, CMTM5, RHCG, SLC22A25, CD19, E2F7, SYT8, AQP5, NCR3LG1, OVCH1, HCN4, KCNC1, FREM2, TCL1B, KRT86, SHISA9, SCGB1D2, EEF1G, GPR12, OLFM4, TCL1A, KRT79, COMMD3-BMI1, SMOC1, CHRDL2, OCA2, KRT81, ACBD7, TMPRSS4, SLIT1, SLC22A24, SYT10
Column: Table_7.pdf-2-ANKRD18B
Caption: and identified 133 upregulated genes and 92 downregulated genes in the high-risk group ( **Table S7**)  Click here for additional data file

Genes (50): KRTDAP, LPO, CELF4, IGF2BP1, KRT24, LGALS7B, PRSS33, DIPK1C, DSCAM, KRT14, PNMT, KLK6, KLHL11, GDF5, PI3, KLK7, CYP2B6, RIMS4, ZIM2, TNFRSF13B, SBSN, LHX1, ONECUT2, ATP1A3, SOX8, ZNF729, B4GALNT2, COL9A3, GZMM, SLC6A4, MLC1, KRT16, CD79B, LGALS7, GPR139, EFNA2, LRRN4, GFY, MIA, PEG3, ELFN2, CYP2A6, ALOX15, FCER2, PRR11, MMP9, FAM187B, C20orf141, IGLL1, TEX19
Column: Table_7.pdf-3-GDPD3
Caption: and identified 133 upregulated genes and 92 downregulated genes in the high-risk group ( **Table S7**)  Click here for additional data file

Paper: PMC10352658 (part 2 of 2)
